Source: Rummagene, which extracts columns of genes from supplementary tables. Genes are given as human symbols even where the study used another organism, and not in the table's order.

Genes (8): RAB11B RAB2B RAB3B RAB9A VAMP7 RAB27B STX1A RAB27A
Column: cancers-15-01685.nxml--Gene
Caption: probes were synthesized by Metabion International AG (Martinsried, Germany) and sequences are shown in **Table 2**  The list of primers and probes used for gene expression analysis by quantitative Real Time PCRRAB2BRAB3BRAB9ARAB11BRAB27ARAB27BVAMP7STX1A

Paper: PMC10046180
